Paper: PMC6710042
Gene lists read by software from the paper's tables and supplementary files (Rummagene). Names were converted to human gene symbols, whatever the organism studied; row order is not kept.

Column: aging-11-102131-s001.docx-0-Rembrandt
Caption: A detailed list of these genes based on the two datasets is presented in **Supplementary Table 1**
Genes (177): DHX9 PRG3 KIR3DL1 MLH1 TNFAIP1 CBFB CFHR5 TREML2 SLC44A2 LCN2 RELA NONO BPI CNR2 CCL11 KIR2DS1 MAGT1 POLR3E PTK6 CD1A CD3G CIITA PSMD11 SERPINB12 CD300LB DERA NCK1 DEFA6 C8B KLK5 OPRM1 IL3 HSPD1 PGLYRP4 ZC3HAV1 BMX PHB1 DYNLT1 KIR2DL2 SIRPB1 CPN2 SP2 TNFRSF13C TEC PRKDC SMPDL3B PAG1 BTN3A3 PUM2 CCL16 IDH1 PRKCQ PRKD1 BMPR1A OPRK1 CLEC4G DEFB125 CMTM3 LBP SKAP1 HRG NLRP2 NPY5R IL17A CLEC4D TRIM25 TNFSF11 PCBP2 TCN1 CTSG CD8A CD40LG FGA NCR1 PAK2 EIF2AK2 RAB3A CALCOCO2 SFTPA2 IL31RA ZP4 RBM14 RAB31 SH2D1B KLK7 CD244 HRH2 DCD DIAPH1 CREBBP LY9 FASLG CLNK CCR4 PIGR MUC5AC RAB10 DMBT1 TCF12 COLEC10 KIR2DL1 CTLA4 MED1 CFHR4 GPLD1 CD19 TRIM10 DEFA5 ILF2 SERPINB3 PDCD1LG2 ROCK1 CDH17 KRT1 CLEC4M CHST4 PRCP CCL25 PSMF1 EPX CPN1 SPINK5 IL2RA CEACAM1 SIN3A ELF2 JAK3 IL23A SOS1 RAF1 CCL13 CD80 IRAK3 KIR3DS1 PRSS3 GBP6 ABL1 IFNA21 NFATC3 CPB2 CAMK2A CACNA1F IL33R VIPR1 IL19 VTCN1 DEFB118 CD1B PRSS2 CCL1 TNK1 IKBKB BTNL8 CD200R1 SPG21 PLA2G3 CPNE3 SLAMF6 KIR2DL3 RORC KIR2DL4 RAET1E TSPAN6 ESR1 ZBTB1 SLC30A8 NOTCH1 SERPINB10 NBN PGLYRP3 SHMT2 CAT YES1 MASP2 GFI1 PIK3C3 ITGAD

Column: aging-11-102131-s001.docx-0-TCGA
Caption: A detailed list of these genes based on the two datasets is presented in **Supplementary Table 1**
Genes (115): VPS35L TGFB3 PLAU THBS1 TXNDC5 ITGB1 IL4R LOXL3 RUNX1 PRKACA ELF4 SEC61A1 CLCF1 CD93 SHC1 ALCAM RAG1 MYO1C TAB1 VAV3 MYO1G IL1RAP ACTB CLEC5A IFNGR2 GUSB ARPC2 HEXB SWAP70 TNFAIP6 PECAM1 RNF19B CKAP4 TNFRSF1A NCSTN CAMK2D NCAM1 TRIM8 KCNN4 XBP1 PSMC4 GLB1 ADORA2B RAB5B IFIT5 ANXA2 C1R IRAK2 LIMK1 KYNU GLA DUSP3 RAB18 CTSB LIF LTBR HSP90B1 BCL10 RIPK1 FKBP1A SOCS3 ALDOC SLC2A3 BCL3 FZD5 KDELR1 S100A11 CD276 PYGL TNFRSF10D CD300E PSMD12 ULBP2 C1RL TRPM4 MMP2 C5AR1 FES RPS6KA3 ICAM1 TNFAIP3 TNFRSF18 CANT1 SURF4 PLAUR HMOX1 GALNS MYD88 IQGAP1 GPRC5B DDOST RELB PLA2G6 CAPZA1 LGALS1 CTSA PRKD2 CEBPB RAP2B MUL1 SBNO2 STBD1 RAB3D ULBP3 JAG1 IMPDH1 RAB27A ACTR3 RFTN2 TCIM SUSD2 GPI FUCA2 TFRC PRDM1
